Paper: PMC5347999
Gene lists read by software from the paper's tables and supplementary files (Rummagene). Names were converted to human gene symbols, whatever the organism studied; row order is not kept.

Column: pone.0170287.s006.xls-CircRNA_All_Targets_Values-Unnamed_63
Caption: clustering was conducted to display the circRNA expression patterns among the samples (Fig 3, **S1 File**)  CircRNA expression profiling data.(XLS)  Click here for additional data file
Genes (1746): A2ML1 AACS AAGAB AARS1 AARSD1 AASS ABAT ABCA13 ABCC1 ABCC3 ABCC4 ABCD3 ABHD12 ABHD2 ABHD6 ABL1 ABL2 ACACA ACACB ACAP2 ACAT1 ACER2 ACER3 ACOX1 ACSF3 ACTR10 ACTR1B ACTR2 ACTR3 ACVR1B ACVR2A ACVRL1 ADAMTS17 ADAMTS19 ADAMTS6 ADAMTS9 ADAMTSL5 ADAR ADCY7 ADGRA3 ADGRE1 ADGRL2 ADIPOR2 ADK ADPGK AEBP2 AFAP1 AFF1 AFF2 AFF3 AFF4 AFG3L2 AGAP1 AGAP5 AGFG1 AGK AGO1 AGO2 AGO3 AHCTF1 AHI1 AHSA1 AIG1 AK2 AKAP10 AKT2 AKT3 ALDH1L1 ALDH7A1 ALG8 AMBRA1 AMOTL1 ANAPC7 ANKFY1 ANKHD1 ANKHD1-EIF4EBP3 ANKLE2 ANKRD11 ANKRD12 ANKRD13C ANKRD17 ANKRD27 ANKRD36 ANKRD42 ANKRD52 ANKS1B ANKS3 ANKS6 ANO5 ANTXR1 ANXA2 ANXA7 AOPEP AP1G1 AP3B1 AP3S2 APBB2 APLF APP ARAP1 ARAP2 ARCN1 ARF3 ARHGAP10 ARHGAP12 ARHGAP26 ARHGEF10L ARHGEF12 ARHGEF28 ARHGEF4 ARHGEF9 ARID1A ARID1B ARID3B ARIH1 ARL13B ARL8B ARMC9 ARMH3 ARPC1A ARPC1B ARPC2 ARPIN-AP3S2 ARVCF ASAP1 ASAP2 ASH1L ASH2L ASPH ASPHD1 ASPSCR1 ASXL1 ASXL2 ATAD1 ATAD2 ATAD2B ATE1 ATF2 ATF6 ATF7IP ATG4B ATG7 ATL2 ATM ATP11B ATP11C ATP13A1 ATP1A3 ATP2A2 ATP2A3 ATP2B4 ATP5F1C ATP5PD ATP6V0A1 ATP7A ATP8A1 ATP9A ATP9B ATRNL1 ATXN1 ATXN10 ATXN2 ATXN7 AURKB AXIN1 AXL BACE2 BACH1 BACH2 BAIAP2 BANP BARD1 BAZ1A BBS1 BBS4 BBS9 BBX BCAS3 BCL7A BCLAF1 BFAR BICD2 BICRAL BIRC6 BLNK BLTP3A BMP1 BMPR2 BNC2 BORCS8-MEF2B BPTF BRAF BRCA1 BRD9 BRWD1 BRWD3 BSCL2 BTBD10 BTBD7 BTBD9 BUB1B BUD23 BZW2 C19orf18 C1orf198 C2CD2 C6orf136 CABIN1 CACHD1 CACNG7 CACTIN CAMSAP1 CANX CAP1 CAP2 CAPG CAPNS1 CAPRIN1 CAPZA1 CARF CARHSP1 CARM1 CARMIL1 CASC3 CASK CAST CASTOR2 CBFA2T2 CC2D1A CCAR1 CCDC124 CCDC126 CCDC134 CCDC47 CCDC50 CCDC66 CCDC90B CCDC91 CCNB1 CCNY CCS CCSER2 CCT2 CCT3 CCZ1 CD276 CD44 CD99L2 CDC123 CDC14B CDC25A CDC27 CDC42 CDC5L CDIN1 CDK14 CDK17 CDK8 CDKAL1 CDS2 CDYL CELF1 CERS6 CES2 CFLAR CGNL1 CHAF1A CHCHD3 CHD9 CHFR CHST15 CIZ1 CLASP1 CLASP2 CLEC16A CLEC17A CLIP1 CLIP2 CLK2 CLK3 CLN3 CLNS1A CLPX CNN2 CNOT2 CNOT6 CNOT6L CNOT9 CNPY3 CNTROB COA1 COCH COG2 COG6 COL1A1 COL26A1 COP1 COPA COPG1 COQ2 CORO1C COX5A CPEB3 CPNE1 CPSF6 CPT1A CREB3L2 CREB5 CREBBP CRIM1 CRISPLD2 CRLF3 CRPPA CS CSE1L CSNK1E CSNK1G1 CSNK1G3 CSPP1 CSRNP2 CSRP1 CTBP2 CTDP1 CTNNA1 CTNNA2 CTNNBIP1 CTPS1 CTTN CUL3 CUL4A CUX1 CYP24A1 CYRIB DAB1 DAGLB DAP3 DAZAP1 DBNL DCAF1 DCAF17 DCAF6 DCAF8 DCBLD2 DCLK2 DCTD DCUN1D4 DDI2 DDX11 DDX17 DDX6 DEF6 DENND1A DENND1B DENND2B DENND3 DENND4A DENND5A DENND5B DEPDC1B DEPDC5 DGCR8 DHCR24 DHDDS DHRS3 DHRSX DHTKD1 DHX33 DHX34 DHX8 DIAPH1 DIDO1 DIS3L2 DLC1 DLG1 DLG5 DLGAP1 DLST DMC1 DMXL2 DNA2 DNAAF5 DNAAF9 DNAH14 DNAI4 DNAJB6 DNAJC11 DNAJC16 DNAJC3 DNAJC6 DNMT1 DOCK1 DOCK11 DOCK5 DOCK6 DOP1B DPH7 DPP3 DPP8 DRAM1 DRC4 DROSHA DSTYK DUSP22 DYM DYNC1LI2 DYNC2H1 DYRK1A EARS2 EBF1 ECE1 ECPAS EDC3 EDEM2 EEF1AKMT1 EEF2K EEIG1 EFEMP1 EHBP1 EHD1 EHD2 EHMT1 EIF2B3 EIF3H EIF3I EIF3L EIF4A2 EIF4B EIF4G3 EIF6 ELF1 ELF2 ELF4 ELMO1 ELMOD3 ELOC ELP2 ELP3 EMC1 EML1 EML2 EML4 EML5 EMSY ENGASE EP300 EPB41L5 EPHA2 EPHA3 EPHB4 EPHX2 EPS15 EPS15L1 ERBB2 ERBIN ERCC2 ERCC6L2 ERGIC1 ERI3 ESCO1 ESRP1 ESYT2 ETFA ETNK1 ETS1 EVC2 EVI5 EWSR1 EXOC4 EXOC6 EXOC6B EXOC7 EXOSC1 EXOSC10 EXT2 EXTL3 EYA3 EZR FADS1 FADS2 FAF1 FAM107B FAM114A2 FAM120A FAM120B FAM124A FAM135A FAM13B FAM169A FAM185A FAM53B FANCA FANCD2 FANCL FARP1 FARP2 FARS2 FASTKD1 FAT1 FBF1 FBL FBLN1 FBN2 FBN3 FBXO34 FBXO7 FBXO9 FBXW4 FBXW8 FBXW9 FCHO1 FCHO2 FCHSD2 FCSK FDXR FGF14 FGFR1 FGGY FHIP2A FHIP2B FIG4 FIP1L1 FKBP5 FKBP8 FLI1 FLNA FLNB FLOT2 FLVCR1 FNBP1 FNBP4 FNDC3B FNTA FOCAD FOXJ3 FOXK2 FOXN3 FOXO1 FOXO3 FOXP1 FOXRED1 FRAS1 FTO FUBP3 FUT8 FXR1 G3BP1 G6PD GAB3 GABPA GABPB1 GABRE GADD45A GAK GALK2 GALNT14 GALNT17 GAPDH GAPVD1 GARIN1A GATAD2A GBF1 GCAT GCLC GDI2 GEMIN5 GFPT1 GGA3 GGNBP2 GIGYF2 GLB1 GLE1 GLG1 GLI1 GLI3 GLIS2 GLIS3 GMDS GMPS GNAI2 GNAQ GNB1 GNG7 GOLGA4 GOLIM4 GON4L GPATCH2L GPBP1 GPBP1L1 GPHN GPI GPR161 GRAMD1B GRB10 GRHL2 GRHPR GRIK5 GRK3 GSK3B GSR GTF2I GTF2IRD2 GTF3C5 GUSB HACE1 HADHA HADHB HAGH HAPSTR1 HAT1 HAUS1 HAUS4 HAUS6 HBS1L HDAC4 HDAC6 HEATR5A HEATR5B HECTD1 HECW1 HERC1 HERC4 HERC5 HERPUD2 HGD HGS HIBADH HINFP HIP1 HIPK2 HIPK3 HIRA HIVEP3 HM13 HMBOX1 HMG20A HMGCL HMGCS1 HMGN2 HNRNPC HNRNPLL HNRNPM HNRNPUL1 HOMER1 HOOK3 HP1BP3 HPS5 HROB HSDL2 HSPA12A HSPA9 HSPG2 HUWE1 HYCC1 IARS1 IBTK ICMT IDS IFFO1 IFNGR2 IFT46 IGF1R IGF2BP1 IKBKB IL20RB IL4R ILKAP ILRUN INO80 INO80C INPP5D INSR INTS1 INTS12 INTS3 INTS4 IPCEF1 IPO7 IPO9 IQGAP1 IRAG2 IST1 ITCH ITFG2 ITGA1 ITGA3 ITGAL ITGAV ITGB6 JPT1 KANSL1 KANSL1L KAT2A KAT6A KAT6B KAT7 KATNIP KCMF1 KCNH1 KCNK2 KCNQ5 KCTD10 KCTD3 KDM1A KDM1B KDM3B KDM4B KDM4C KDM5A KDM5B KDM8 KEAP1 KHDC4 KHDRBS1 KIAA0319L KIDINS220 KIF18B KIF1B KIF22 KIF26B KLF12 KLF13 KLHDC10 KLHL2 KLHL20 KLHL24 KLHL8 KMT2C KMT2E KPNB1 KRIT1 KSR1 L3MBTL2 L3MBTL4 LAMP1 LAPTM4A LAPTM4B LARP1B LARP4 LATS1 LCLAT1 LCOR LDAH LDB2 LDLR LDLRAD3 LETMD1 LGMN LHFPL2 LHPP LIFR LIG1 LILRA5 LIMK1 LIN52 LIN54 LITAF LMBR1 LMF1 LMF2 LMNB2 LMO1 LMO7 LNPEP LONP2 LPAR1 LPGAT1 LPIN1 LPP LRBA LRCH1 LRCH3 LRIG1 LRIG2 LRP11 LRP5 LRP6 LRRC37A LRRC37A3 LRRC8A LRRK2 LSM14A LSR LTBP1 LTBP4 LYN LZIC MACC1 MAML3 MAN1A2 MAN2B2 MAP2K2 MAP2K4 MAP3K4 MAP3K5 MAP4K1 MAP4K2 MAP4K3 MAPK1 MAPK4 MAPK8 MAPK9 MAPKAP1 MAPKAPK3 MAPKBP1 MARCHF1 MARCHF6 MARK2 MARK3 MARK4 MAST2 MAT2B MBNL1 MBOAT2 MBTD1 MC1R MCCC2 MCF2L2 MCM3 MCM5 MCOLN2 MCTP1 MCTP2 MCU MCUB MDM2 MED1 MED13 MED13L MEF2C MEIS1 MEMO1 METAP2 METTL15 METTL17 METTL3 METTL9 MFN2 MFNG MFSD12 MFSD8 MGA MGLL MIB1 MID2 MIDEAS MIGA1 MIMS1 MINDY3 MINK1 MKLN1 MKNK1 MLLT10 MLLT3 MNMIP1 MPPED2 MPRIP MRPL4 MRPS35 MRRF MRTFA MSH3 MSI2 MTA3 MTCH2 MTCL2 MTHFD1L MTMR3 MTO1 MTOR MTR MTX2 MVB12B MVP MYBBP1A MYBL2 MYCBP2 MYH14 MYH9 MYO10 MYO19 MYO1C MYO9A MYO9B MYOF MYT1L N4BP2L2 NAA60 NAB1 NADSYN1 NAGPA NAIP NAP1L4 NARF NASP NBAS NBEA NCOA6 NCOR2 NCR1 NDRG3 NDST1 NDUFA10 NDUFB2 NECTIN3 NEDD8 NEK1 NEK11 NEK4 NEK6 NEK9 NETO2 NEURL4 NF1 NFAT5 NFATC1 NFATC3 NFIC NFIX NFX1 NHS NID1 NINL NIPBL NIPSNAP2 NISCH NLK NMRAL1 NNT NOL10 NOL6 NOL9 NOLC1 NOMO3 NOX4 NPAS2 NPEPPS NPHP4 NPLOC4 NR2C2 NR3C1 NRDC NRF1 NRG1 NRIP1 NSD1 NSD2 NSUN2 NT5C3B NTRK2 NUDT4 NUDT9 NUFIP2 NUP107 NUP153 NUP155 NUP214 NUP42 NUP50 NUP54 NUP85 NUP98 NVL OAT OAZ1 OCA2 ODR4 OGA OGDH OGG1 OLFM1 OMA1 OSBPL5 OSBPL9 OTUD7A P2RX4 P4HB PABPC1 PABPN1 PACS1 PACS2 PAFAH1B2 PAIP2 PAK1 PALD1 PAN3 PAPOLA PAPSS1 PARD3B PARG PARN PARP8 PATL1 PC PCBP2 PCCA PCMT1 PCNT PCNX1 PCNX2 PCSK5 PDE4D PDE5A PDE7A PDE7B PDE8A PDHX PDIA3 PDIA5 PDK1 PDLIM5 PDPK1 PDPR PDS5A PDS5B PDSS1 PDXK PEDS1 PEDS1-UBE2V1 PER2 PEX6 PFKP PGAP3 PGLS PGPEP1 PGS1 PHACTR2 PHACTR4 PHAF1 PHC3 PHF12 PHF20 PHF21A PHIP PHLPP2 PHYKPL PI4KA PI4KB PIAS1 PIAS2 PICALM PIGB PIGN PIK3C3 PIK3CD PIK3R3 PIKFYVE PIMREG PIP5K1A PIP5K1C PITPNA PITPNB PITRM1 PKM PKN2 PKNOX1 PLCB1 PLCD3 PLCG2 PLEC PLEKHA2 PLEKHM1 PLEKHM2 PLEKHM3 PLPP4 PLTP PLXND1 PNKP PODXL POLA2 POLE POLI POLR1B POLR2A POLR2J POLR3C POLR3E POM121C POMT1 POPDC1 PPA2 PPFIA1 PPIA PPIL2 PPM1B PPM1D PPP1R12A PPP1R12C PPP2R3B PPP2R5C PPP3CC PPP4R1 PPP4R3A PPP6R1 PPP6R2 PPP6R3 PRDM4 PRDM5 PRDX3 PRELID2 PREX1 PRKAR1A PRKAR1B PRKCB PRKCI PRKDC PRKG1 PRMT5 PRPSAP1 PRRC2B PRRC2C PRRX1 PRUNE1 PSD3 PSEN1 PSEN2 PSMA7 PSMB5 PSMC2 PSMD1 PSMD5 PSME3 PSMF1 PSPC1 PTBP3 PTDSS1 PTGES3 PTGR1 PTK2 PTP4A2 PTPA PTPN12 PTPN13 PTPN14 PTPN4 PTPRA PTPRF PTPRM PUM1 PUM2 PUS7 PWP2 PXYLP1 QDPR QRICH1 QRICH2 QTGAL QTMAN R3HCC1L R3HDM1 RAB11FIP1 RAB2A RAB3GAP1 RAB3IP RAB40C RAB43 RAB6A RAB7A RABGAP1 RABGGTA RABGGTB RABL2B RAD23B RAD54L2 RALB RALY RAN RANBP1 RANBP17 RANBP9 RANGAP1 RAPGEF1 RAPGEF5 RAPGEF6 RASA3 RASA4 RASAL2 RASGRF2 RB1CC1 RBCK1 RBFOX1 RBM19 RBM23 RBM27 RBM33 RBM39 RBM41 RBM4B RBM5 RBM6 RBMS2 RBMS3 RBPMS RDH11 RECQL4 RELL1 REPS1 RERE REV1 REV3L REXO4 RFWD3 RFX2 RFX3 RGS10 RHBDD1 RHEB RHOBTB3 RHOT1 RICTOR RILPL1 RIPK1 RIPOR1 RMDN3 RNF10 RNF111 RNF121 RNF13 RNF138 RNF217 RNF220 RNF38 RNFT2 RNGTT RNPS1 ROBO1 ROR1 RPA2 RPAP2 RPH3AL RPL13 RPL13A RPL17 RPL18A RPL23A RPL5 RPL7A RPLP0 RPN2 RPRD1A RPS15 RPS6KA1 RPS6KB1 RPS6KC1 RPS8 RPTOR RRBP1 RREB1 RRP12 RSF1 RSL1D1 RSPRY1 RSRC1 RSU1 RTEL1 RTKN RTN4 RTN4IP1 RUSC2 RYK RYR1 SAMD11 SAMD4A SAMD8 SANBR SAP130 SARS2 SATB1 SATB2 SCAF8 SCAP SCARB1 SCFD1 SCLT1 SCMH1 SCN8A SCNN1A SCRIB SCUBE3 SCYL2 SDAD1 SDF4 SDHAF2 SDHC SEC11A SEC14L6 SEC23A SEC23B SEC24A SEC24B SEC31A SELENOI SELL SEMA4B SENP6 SEPSECS SEPTIN10 SEPTIN6 SERINC2 SERPINE2 SETBP1 SETD2 SETD3 SETD5 SETDB1 SFMBT1 SFMBT2 SFXN5 SGMS1 SGPP2 SH3PXD2A SH3RF1 SHKBP1 SHPRH SHQ1 SHROOM3 SIK3 SIN3A SIPA1L3 SIRT5 SIRT7 SKA3 SKI SLAIN1 SLBP SLC10A1 SLC15A4 SLC19A1 SLC1A4 SLC1A5 SLC20A2 SLC22A23 SLC22A3 SLC23A2 SLC25A13 SLC25A15 SLC25A16 SLC25A25 SLC25A43 SLC29A2 SLC30A6 SLC31A1 SLC33A1 SLC35D2 SLC35D4 SLC35F5 SLC37A3 SLC38A1 SLC38A10 SLC39A10 SLC39A8 SLC3A2 SLC43A1 SLC45A4 SLC66A2 SLC7A6 SLC8A1 SLC9A1 SLC9D1 SLF2 SLIT3 SLMAP SLTM SMAD2 SMAD6 SMAD7 SMARCA2 SMARCAL1 SMARCC1 SMARCD1 SMG1 SMG5 SMG6 SMN1 SMPD4 SMPDL3B SMURF2 SMYD3 SNAPC4 SND1 SNED1 SNRK SNRPN SNTB2 SNX1 SNX11 SNX13 SNX19 SNX25 SNX27 SNX5 SOAT1 SOBP SOCS7 SOS2 SOX13 SP100 SPAG9 SPARC SPATA6 SPATS2 SPATS2L SPECC1 SPECC1L SPG11 SPG7 SPI1 SPIDR SPIN1 SPPL3 SPTAN1 SRBD1 SRCAP SRGAP1 SRSF4 SRSF5 SS18 SS18L1 SSH2 ST3GAL3 ST3GAL5 ST6GAL2 ST6GALNAC3 STAMBP STARD10 STAT2 STAT3 STAT5B STAU2 STIL STIM1 STK3 STK40 STON2 STRBP STRN STT3B STX1A STX5 STX6 STXBP5 SUCLG2 SUMF1 SUN1 SUSD1 SUSD6 SUZ12 SYCP2L SYMPK SYT6 SYTL3 TADA2A TAF1 TAF12 TAF15 TANC2 TANGO6 TANK TAOK1 TAOK3 TARS2 TATDN3 TBC1D1 TBC1D14 TBC1D22A TBC1D23 TBC1D3 TBC1D4 TBCD TBCEL TBCK TBL1X TBPL1 TCEA1 TCF12 TCF25 TCF4 TCF7L2 TCOF1 TDRD3 TECPR2 TENT2 TEP1 TEX2 TFCP2 TFG TFRC TGIF2 THADA THBS1 THEMIS2 THOC2 THOP1 THSD4 TIAM2 TIMM23 TIMMDC1 TJAP1 TJP1 TLE1 TLE4 TLK2 TM2D1 TM4SF19 TM7SF3 TMCC1 TMEM106B TMEM138 TMEM164 TMEM165 TMEM181 TMEM184B TMEM220 TMEM230 TMEM245 TMEM259 TMEM59 TMEM87A TMEM91 TMOD3 TMTC1 TMTC2 TMX1 TNFRSF11A TNFRSF19 TNKS TNPO1 TNPO2 TNPO3 TNRC6A TNRC6C TNS3 TOLLIP TOM1L1 TOP6BL TOX2 TP53I11 TP63 TPCN1 TPM4 TPRA1 TPST2 TPX2 TRA2B TRAF3 TRAM2 TRAPPC10 TRAPPC8 TRAPPC9 TRERF1 TRIM24 TRIM33 TRIM35 TRIO TRIP12 TRIP13 TRMT2B TROAP TRPC1 TRPC4AP TRPM7 TRPV2 TRRAP TRUB2 TSC2 TSEN2 TSG101 TSLIG1 TSNARE1 TSPAN14 TSPAN4 TTBK2 TTC17 TTC31 TTC38 TTC39C TTC7A TTC7B TTL TTLL5 TUBGCP3 TUBGCP4 TUBGCP5 TULP4 TXN2 TYK2 UACA UBA1 UBA2 UBA7 UBAC2 UBAP2 UBE2D2 UBE2F UBE2G1 UBE2I UBE2J2 UBE2K UBE2R2 UBE3A UBE3B UBE3D UBE4B UBP1 UBQLN1 UBR4 UBR5 UBXN4 UBXN7 UCK2 UFD1 UGGT1 UGGT2 UGP2 UHRF2 UIMC1 UMAD1 UNC13C UNK UPF2 UQCC1 UQCRC2 USHBP1 USP10 USP14 USP15 USP22 USP25 USP3 USP32 USP33 USP34 USP36 USP4 USP48 USP54 USP9Y UTP4 UXS1 VAC14 VAPA VAPB VASH2 VDAC1 VDAC2 VDAC3 VEGFC VGLL4 VIRMA VMP1 VPS13B VPS13C VPS13D VPS35L VPS37A VPS39 VPS53 VWA8 VWCE WAC WAPL WDFY3 WDPCP WDR20 WDR27 WDR33 WDR37 WDR41 WDR59 WDR7 WSB1 WTIP WWC3 WWOX XPNPEP3 XPO1 XPO6 XPR1 XRN2 XXYLT1 YAP1 YEATS2 YWHAE ZBTB20 ZBTB25 ZBTB35 ZBTB44 ZBTB46 ZBTB8A ZC3H12C ZC3H4 ZC3H7A ZC3H7B ZC3HAV1 ZCCHC14 ZCCHC17 ZCCHC2 ZCCHC7 ZDHHC4 ZDHHC5 ZEB1 ZFAND3 ZFAND6 ZFAT ZFHX3 ZFR ZFX ZFY ZKSCAN1 ZKSCAN2 ZMIZ1 ZMYM2 ZMYM4 ZMYND11 ZNF12 ZNF124 ZNF142 ZNF148 ZNF169 ZNF236 ZNF268 ZNF276 ZNF292 ZNF346 ZNF354B ZNF407 ZNF418 ZNF430 ZNF451 ZNF462 ZNF516 ZNF521 ZNF532 ZNF559 ZNF608 ZNF618 ZNF621 ZNF638 ZNF652 ZNF707 ZNF74 ZNF766 ZNF81 ZNF85 ZRANB1 ZYG11A ZZEF1

Column: pone.0170287.s007.xls-Upreg_PTC_vs_normal-Unnamed_13
Caption: to benign thyroid lesions according to our pre-defined fold-change>2.0 and p-value<0.05 thresholds (Fig 5A, **S2 File**)  Differentially-expressed circRNAs.(XLS)  Click here for additional data file
Genes (92): ABL1 ADAMTS9 ANAPC7 ARPC1B BSCL2 C19orf18 CACNG7 CERS6 CREB3L2 CSNK1G1 CSPP1 DCAF8 DDX11 DNA2 DROSHA EBF1 EIF3I EIF6 FARP2 FGFR1 FLNA FLNB GABRE GALNT17 GARIN1A GLG1 GPI IL4R KDM4B LAPTM4A LDLR LMBR1 MAT2B MCM5 MED1 MYH9 NEK6 NRIP1 NUP214 PCNX2 PDSS1 PFKP PGLS PI4KA PIMREG PLCB1 POPDC1 PRKCI PRKDC PSD3 PTK2 PTPRF PWP2 RAPGEF5 RBM5 RERE RHOT1 RNFT2 ROBO1 RPL18A RPS8 RSL1D1 SAMD4A SATB1 SCAP SEC24A SFMBT2 SLC1A4 SLC38A10 SSH2 STK40 TATDN3 TBC1D14 TBC1D4 TM7SF3 TNFRSF19 TNRC6C TOLLIP TTLL5 UBAP2 UBE2F UCK2 UGGT2 USP22 USP9Y VGLL4 VIRMA VPS35L WDR27 ZEB1 ZFAND3 ZFR

Column: pone.0170287.s007.xls-Downreg_PTC_vs_normal-Unnamed_13
Caption: to benign thyroid lesions according to our pre-defined fold-change>2.0 and p-value<0.05 thresholds (Fig 5A, **S2 File**)  Differentially-expressed circRNAs.(XLS)  Click here for additional data file
Genes (10): ATP5F1C BANP ELMO1 FADS1 HACE1 KEAP1 KLHL20 MPPED2 NEURL4 ZNF148

Column: pone.0170287.s007.xls-Upreg_PTC_vs_benign_lesions-Unnamed_13
Caption: to benign thyroid lesions according to our pre-defined fold-change>2.0 and p-value<0.05 thresholds (Fig 5A, **S2 File**)  Differentially-expressed circRNAs.(XLS)  Click here for additional data file
Genes (120): ABCC1 ADAMTSL5 ARHGEF12 ARPC1B ASAP2 ATF7IP ATP9A BCL7A BORCS8-MEF2B CAPRIN1 CASTOR2 CC2D1A CD99L2 CDIN1 CLEC16A CLK3 CNTROB COL1A1 CORO1C CRIM1 CSNK1E CSPP1 DENND3 DEPDC1B DHDDS DLG5 DOCK5 ECE1 EDEM2 EPS15 FAM120B FCHO1 FGFR1 FHIP2A FIP1L1 FLNA FLNB GAPDH GAPVD1 GLB1 GON4L GTF3C5 HIP1 HIPK2 INSR INTS1 KIF18B KIF26B KLF13 LDB2 LGMN LRCH3 LRP5 MARCHF1 MARK2 MARK4 MCTP2 MFNG MFSD12 MVB12B MYCBP2 NEURL4 NFATC1 NOL10 NOLC1 NRIP1 PCNX1 PGPEP1 PHC3 PIP5K1A PIP5K1C PKM PLCD3 PPP1R12A PPP2R3B PPP3CC PSD3 PWP2 QTGAL RABGGTB RAD23B RANGAP1 RASA4 RBMS3 RGS10 RPS15 RPS6KA1 RPS6KC1 SAMD4A SANBR SATB1 SCARB1 SEC24A SERINC2 SH3PXD2A SLBP SLC35D4 SMARCA2 SOX13 SPECC1 SS18 ST3GAL3 STRN STX1A STXBP5 TADA2A TAF15 TENT2 THBS1 TMX1 TNPO2 TRIP13 UBA2 UBAP2 UQCC1 USP10 USP22 WDR27 ZKSCAN1 ZNF354B

Column: pone.0170287.s007.xls-Downreg_PTC_vs_benign_lesions-Unnamed_13
Caption: to benign thyroid lesions according to our pre-defined fold-change>2.0 and p-value<0.05 thresholds (Fig 5A, **S2 File**)  Differentially-expressed circRNAs.(XLS)  Click here for additional data file
Genes (203): AACS AARS1 ABCC1 ABCC4 ACACB ADIPOR2 ADK ADPGK AGO3 AHI1 AIG1 ALDH1L1 ANKLE2 APBB2 ARHGEF10L ARHGEF28 ARID3B ATP11C ATP5PD ATP9A ATP9B ATXN7 AXIN1 BBS9 BCLAF1 BLNK BRCA1 BRD9 C2CD2 CACNG7 CAPG CARM1 CNPY3 COP1 CSRP1 CTPS1 DCLK2 DGCR8 DIS3L2 DMXL2 DOCK1 DOCK6 DPP3 DRC4 DUSP22 DYRK1A EARS2 EHD1 EIF3I EIF4A2 ELMO1 EML4 EPS15L1 ERGIC1 EXOSC10 EYA3 FAM107B FAM53B FBXO34 FBXO7 FBXW8 FCHSD2 FDXR FLI1 FOXK2 FRAS1 GABPA GGNBP2 GMDS GMPS GNB1 GSK3B GTF2I GUSB HACE1 HAPSTR1 HIBADH HM13 HSDL2 IFNGR2 IPO7 IST1 JPT1 KAT2A KCNK2 KIF1B KLHL20 KLHL8 LDLRAD3 LHFPL2 LIFR LMBR1 LMNB2 LPAR1 LRIG2 LSM14A LTBP1 MAP2K2 MAP3K5 MAPKBP1 MAST2 MCUB METTL9 MKLN1 MPPED2 MPRIP MTHFD1L MTO1 MTR MYCBP2 NBAS NBEA NCOA6 NDUFB2 NECTIN3 NEK9 NETO2 NOL6 NPLOC4 NR2C2 NVL OAT OGG1 OSBPL5 PACS1 PAK1 PARP8 PCCA PCNX1 PDIA5 PEDS1-UBE2V1 PHLPP2 PIGB POLR2A PPP4R3A PREX1 PRKCB PRKDC PSEN2 PTDSS1 PUM1 QRICH2 R3HCC1L RBCK1 RERE RIPOR1 RPL23A RPTOR SAMD8 SCN8A SCUBE3 SEC23B SETD2 SETDB1 SGPP2 SKI SLC10A1 SLC22A23 SLC25A13 SLC7A6 SMARCC1 SMG6 SNAPC4 SNED1 SNRPN SNX11 SRGAP1 ST6GALNAC3 STRBP TARS2 TBC1D1 TBC1D4 TBPL1 TFRC TIAM2 TM4SF19 TMEM220 TMTC1 TNKS TNPO3 TRIM35 TUBGCP4 TULP4 TXN2 UBA7 UBE2G1 UBQLN1 UNC13C USP34 WDPCP WDR59 WDR7 WTIP WWOX YWHAE ZC3H7A ZDHHC4 ZMYM4 ZNF148 ZNF407 ZNF418 ZNF521 ZNF74
